Source: Rummagene, which extracts columns of genes from supplementary tables. Genes are given as human symbols even where the study used another organism, and not in the table's order.

Genes (283): ABCC8 ACADSB ACAT1 ADCY3 ADCY4 ADH1A ADH4 ADRB2 ADRB3 AGPAT4 AHCYL1 AHCYL2 AKR1B10 AKR1C1 AKR1C2 AKR1C3 AKR1C4 AKT3 ALDH1A1 ALDH1A3 ALDH3A1 ALDH6A1 ALDOB ASS1 B3GNT6 BDH1 BHMT BST1 C1R C1S C3 C5 CACNA1B CACNA1D CACNA1E CACNA2D2 CACNA2D3 CACNB3 CACNG5 CAMK2B CARNS1 CBR1 CBR3 CBS CCL16 CCL18 CCL2 CCL28 CCL3 CCL3L3 CD14 CDKN2A CEL CFI CHAD CHRM2 CHRM4 CHSY3 CLCF1 CLDN1 CLDN11 CLDN18 CLDN19 CLDN2 CLDN3 CLDN4 COL11A2 COL1A1 COL1A2 COL3A1 COL4A1 COL4A2 COL5A1 COL5A2 COL5A3 COL6A1 COL6A2 COL6A3 CSGALNACT1 CSGALNACT2 CTH CTNNB1 CTPS1 CXCL1 CXCL10 CXCL12 CXCL8 CYP1B1 CYP2C18 CYP2C19 CYP2D6 CYP2S1 CYP3A5 CYP3A7 DBT DGKD DGKH DHCR24 DPYS DRD2 DUSP10 DUSP14 DUSP4 EGFR ELK1 ENTPD3 EPN3 ERBB4 ERO1B ETS1 EZR F12 F2R FCGR2A FCGR3A FGF1 FGF14 FGF21 FGF4 FMO1 FMO5 GALE GALT GATM GCNT1 GCNT2 GFPT2 GGT1 GGT5 GGT6 GGT7 GJA1 GLI1 GLI2 GLS GLUL GMPR GNAZ GNB4 GNG7 GNGT2 GOT1 GRIA2 GRK1 GSTA3 GSTA4 GSTA5 GSTM2 GSTO2 GUCY1A1 GUCY1A2 GUCY1B1 HGF HHIP HKDC1 HMGCS2 HOMER1 HOMER2 HOMER3 HSD11B1 HSPA6 HTR1E HTR1F ICAM1 IFNG IGF1 IGFBP3 IL1RAP IL4I1 INHBA INHBB ITGA1 ITGA11 ITGA2 ITGA5 ITGB8 JAG2 KCNQ1 KIT LAMA4 LAMA5 LAMB1 LAMC1 LDHD LEF1 LIF LILRA6 LILRB3 LILRB4 LIPC LIPF LIPG LPCAT1 LPIN1 LTBP1 MAN1C1 MAOA MAP2K5 MAPK12 MMP14 MRC2 MSN MTMR1 MYC NEDD4L NGFR NNMT NOS2 NOTCH1 NOTCH3 NR3C2 NRG4 NT5E NTRK2 NUMBL OSM OXCT1 PAFAH2 PCCA PDE1B PDE3A PDE3B PDE4B PDGFB PDGFD PDGFRB PFKFB3 PGF PIK3C2G PLA2G1B PLA2G6 PLCG1 PLD1 PNLIPRP2 POLR3D POLR3G PPP2R3A PRKACB PTGIS RAB11FIP2 RDH12 RPS6KA6 SDS SERPING1 SFRP2 SFRP4 SGK1 SH3BP2 SH3GL2 SHANK2 SIRPA SIRPB1 SLC12A2 SLC9A1 SOCS3 SOX17 SPP1 ST3GAL2 ST3GAL4 ST6GALNAC1 TGFA TGFB2 TGFB3 THBS1 THBS2 THBS4 TLR4 TREM2 TST TYROBP UGT2B11 UGT2B15 UPP1 UPP2 VCAM1 VEGFC VWF WIF1 WNT11 WNT3 WNT4 WNT5A WNT6
Column: pone.0125013.s003.xlsx-Gene-Act-Net-Source
Caption: regulated by many other proteins, which implies an important role in the Gene-Act network (**S3 Table**)  Gene-Act network of differential genes(XLSX)  Click here for additional data file

Genes (257): ACADSB ACAT1 ADA ADCY3 ADCY4 ADH1A ADH4 ADRB2 ADRB3 AGPAT4 AHCYL1 AHCYL2 AKR1C1 AKR1C2 AKR1C3 AKR1C4 AKT3 ALDH1A1 ALDH1A3 ALDH3A1 ALDH6A1 ATP1B1 ATP1B3 AUH B3GAT1 B3GNT6 BMP5 BMP8A BST1 C1R C1S C3 C5 C5AR1 CACNA1B CACNA1D CACNA1E CACNA2D2 CACNA2D3 CACNB3 CACNG5 CAMK2B CARNS1 CAV2 CBR1 CBR3 CBS CCND2 CCR1 CD14 CDC25B CEL CLDN1 CLDN11 CLDN18 CLDN19 CLDN2 CLDN3 CLDN4 CR1 CSGALNACT1 CSGALNACT2 CTH CTNNB1 CTPS1 CXCL1 CXCL8 CYP1B1 CYP2C18 CYP2C19 CYP2D6 CYP2S1 CYP3A5 CYP3A7 DBT DGKD DGKH DHCR24 DHH DNMT3B DPYS DTX1 EGFR ELK1 ENPP6 ENTPD3 EPOR ERBB4 EZR F2R FBP2 FCGR2A FCGR3A FUT1 FXYD4 FZD2 GALE GALNT18 GALNT6 GALNT7 GALNT9 GALT GATM GCNT1 GCNT4 GFPT2 GGT1 GGT5 GGT6 GGT7 GJA1 GLI1 GLI2 GLS GLUL GNB4 GNG7 GNGT2 GNMT GOT1 GPX7 GRIA2 GRIA3 GRIA4 GRIN2D GSTA3 GSTA4 GSTA5 GSTM2 GSTO2 HDC HHIP HKDC1 HMGCS2 HOMER1 HOMER2 HOMER3 HSD11B1 ICAM1 IGF1 IL13RA2 IL15RA IL20RA IL20RB IL2RA IL3RA IL4I1 IL4R IL6 IRAK2 ITGA1 ITGA11 ITGA2 ITGA5 ITGAX ITGB8 ITPKA KCNMB2 KCNMB4 KIT LDHA LEF1 LEPR LIFR LILRA6 LILRB3 LILRB4 LIPC LIPF LIPG LPCAT1 LPIN1 LTBP1 MAOA MAP2K5 MAP3K8 MAPK12 MMP2 MSN MYC NCF2 NEDD4L NEFH NEFL NFATC2 NNMT NNT NOS2 NOTCH1 NOTCH3 NT5E OSMR OXCT1 PCCA PDE1B PDE3A PDE3B PDE4B PDGFRB PFKFB3 PGF PIPOX PLA2G1B PLA2G6 PLCG1 PLD1 PNLIPRP2 PNPLA7 POLR3D POLR3G PPP2R3A PRKACB PRLR PRODH PTGDS RAB31 RASGRF2 RPS6KA6 SDS SGK1 SH2B3 SH3GL2 SHC3 SHC4 SIRPA SIRPB1 SLC12A2 SLC2A5 ST3GAL2 ST6GALNAC1 SULT2A1 SV2B TGFB2 TGFB3 TICAM1 TLR4 TM7SF2 TP73 TREM2 TRPV5 TST TUBB3 TUBB6 TXNDC5 TYROBP UGT2B11 UGT2B15 UPP1 UPP2 VAV2 VEGFC WNT11 WNT3 WNT4 WNT5A WNT6 XCR1
Column: pone.0125013.s003.xlsx-Gene-Act-Net-Target
Caption: regulated by many other proteins, which implies an important role in the Gene-Act network (**S3 Table**)  Gene-Act network of differential genes(XLSX)  Click here for additional data file

Genes (362): ABCC8 ACADSB ACAT1 ADA ADCY3 ADCY4 ADH1A ADH4 ADRB2 ADRB3 AGPAT4 AHCYL1 AHCYL2 AKR1B10 AKR1C1 AKR1C2 AKR1C3 AKR1C4 AKT3 ALDH1A1 ALDH1A3 ALDH3A1 ALDH6A1 ALDOB ASS1 ATP1B1 ATP1B3 AUH B3GAT1 B3GNT6 BDH1 BHMT BMP5 BMP8A BST1 C1R C1S C3 C5 C5AR1 CACNA1B CACNA1D CACNA1E CACNA2D2 CACNA2D3 CACNB3 CACNG5 CAMK2B CARNS1 CAV2 CBR1 CBR3 CBS CCL16 CCL18 CCL2 CCL28 CCL3 CCL3L3 CCND2 CCR1 CD14 CDC25B CDKN2A CEL CFI CHAD CHRM2 CHRM4 CHSY3 CLCF1 CLDN1 CLDN11 CLDN18 CLDN19 CLDN2 CLDN3 CLDN4 COL11A2 COL1A1 COL1A2 COL3A1 COL4A1 COL4A2 COL5A1 COL5A2 COL5A3 COL6A1 COL6A2 COL6A3 CR1 CSGALNACT1 CSGALNACT2 CTH CTNNB1 CTPS1 CXCL1 CXCL10 CXCL12 CXCL8 CYP1B1 CYP2C18 CYP2C19 CYP2D6 CYP2S1 CYP3A5 CYP3A7 DBT DGKD DGKH DHCR24 DHH DNMT3B DPYS DRD2 DTX1 DUSP10 DUSP14 DUSP4 EGFR ELK1 ENPP6 ENTPD3 EPN3 EPOR ERBB4 ERO1B ETS1 EZR F12 F2R FBP2 FCGR2A FCGR3A FGF1 FGF14 FGF21 FGF4 FMO1 FMO5 FUT1 FXYD4 FZD2 GALE GALNT18 GALNT6 GALNT7 GALNT9 GALT GATM GCNT1 GCNT2 GCNT4 GFPT2 GGT1 GGT5 GGT6 GGT7 GJA1 GLI1 GLI2 GLS GLUL GMPR GNAZ GNB4 GNG7 GNGT2 GNMT GOT1 GPX7 GRIA2 GRIA3 GRIA4 GRIN2D GRK1 GSTA3 GSTA4 GSTA5 GSTM2 GSTO2 GUCY1A1 GUCY1A2 GUCY1B1 HDC HGF HHIP HKDC1 HMGCS2 HOMER1 HOMER2 HOMER3 HSD11B1 HSPA6 HTR1E HTR1F ICAM1 IFNG IGF1 IGFBP3 IL13RA2 IL15RA IL1RAP IL20RA IL20RB IL2RA IL3RA IL4I1 IL4R IL6 INHBA INHBB IRAK2 ITGA1 ITGA11 ITGA2 ITGA5 ITGAX ITGB8 ITPKA JAG2 KCNMB2 KCNMB4 KCNQ1 KIT LAMA4 LAMA5 LAMB1 LAMC1 LDHA LDHD LEF1 LEPR LIF LIFR LILRA6 LILRB3 LILRB4 LIPC LIPF LIPG LPCAT1 LPIN1 LTBP1 MAN1C1 MAOA MAP2K5 MAP3K8 MAPK12 MMP14 MMP2 MRC2 MSN MTMR1 MYC NCF2 NEDD4L NEFH NEFL NFATC2 NGFR NNMT NNT NOS2 NOTCH1 NOTCH3 NR3C2 NRG4 NT5E NTRK2 NUMBL OSM OSMR OXCT1 PAFAH2 PCCA PDE1B PDE3A PDE3B PDE4B PDGFB PDGFD PDGFRB PFKFB3 PGF PIK3C2G PIPOX PLA2G1B PLA2G6 PLCG1 PLD1 PNLIPRP2 PNPLA7 POLR3D POLR3G PPP2R3A PRKACB PRLR PRODH PTGDS PTGIS RAB11FIP2 RAB31 RASGRF2 RDH12 RPS6KA6 SDS SERPING1 SFRP2 SFRP4 SGK1 SH2B3 SH3BP2 SH3GL2 SHANK2 SHC3 SHC4 SIRPA SIRPB1 SLC12A2 SLC2A5 SLC9A1 SOCS3 SOX17 SPP1 ST3GAL2 ST3GAL4 ST6GALNAC1 SULT2A1 SV2B TGFA TGFB2 TGFB3 THBS1 THBS2 THBS4 TICAM1 TLR4 TM7SF2 TP73 TREM2 TRPV5 TST TUBB3 TUBB6 TXNDC5 TYROBP UGT2B11 UGT2B15 UPP1 UPP2 VAV2 VCAM1 VEGFC VWF WIF1 WNT11 WNT3 WNT4 WNT5A WNT6 XCR1
Column: pone.0125013.s003.xlsx-characteristic-GeneID; pone.0125013.s003.xlsx-characteristic-GeneSymbol
Caption: regulated by many other proteins, which implies an important role in the Gene-Act network (**S3 Table**)  Gene-Act network of differential genes(XLSX)  Click here for additional data file

Genes (370): A2M ABCB1 ABCB4 ABCC2 ABCC9 ABL2 ABLIM2 ABLIM3 ADCY3 ADCY4 ADH4 ADORA2B ADRA2C AGPAT4 AGT AKT3 ALDH1A3 ANGPTL4 APLNR APOE AQP1 AQP7 ARAP3 ARPC1B ASAP1 ASS1 ATP1B3 AVPR1A B4GALNT1 BAG2 BCAT1 BCL2A1 BCL6 BMP8A BST1 C1R C1S C2 C3 C5AR1 CACNA1D CACNA1E CACNB3 CALCRL CALD1 CAMP CAV2 CBR3 CCL18 CCL2 CCL3 CCL3L3 CCND2 CCR1 CD14 CD276 CD34 CDC25B CDH3 CDKN2A CFI CHI3L1 CHRNA5 CHST1 CHST6 CHSY3 CLCF1 CLDN1 CLDN11 CLDN2 CLDN3 CLDN4 CLEC7A COL12A1 COL14A1 COL15A1 COL18A1 COL1A1 COL1A2 COL3A1 COL4A1 COL4A2 COL5A1 COL5A2 COL5A3 COL6A1 COL6A2 COL6A3 COLGALT1 CP CPLX1 CPT1C CR1 CSGALNACT1 CSGALNACT2 CST1 CST2 CTNNB1 CTPS1 CTSB CTSC CTSK CTSL CTSZ CXCL1 CXCL10 CXCL12 CXCL8 CYB5R2 CYP1B1 DGKH DHH DNAH2 DNMT3B DPYS DPYSL2 DRD2 DTX1 DUSP10 DUSP14 E2F3 EDA2R EDNRA EGR2 EGR3 EHD3 ELK1 ELMO1 ELOVL2 ELOVL5 ENPEP EPB41L2 EPHB2 ERG ETS1 ETV4 EXTL1 F12 F2R F2RL2 FADS1 FAS FCGR2A FCGR3A FES FGF1 FMO1 FPR3 FZD2 GABRE GALNT18 GFPT2 GGT5 GJA1 GLI1 GLI2 GLS GNB4 GNGT2 GPX7 GRIN2D GUCY1A1 GUCY1A2 GUCY1B1 H3C14 HGF HHEX HKDC1 HLA-DOA HMOX1 HOMER1 HOMER3 HOXA9 HS3ST2 HSD11B1 HSPA6 HTR1F ICAM1 IFITM1 IFNG IGF1 IGFBP3 IL11 IL13RA2 IL1RAP IL20RB IL2RA IL3RA IL4I1 IL4R IL6 INHBA INHBB IRAK2 ISYNA1 ITGA1 ITGA11 ITGA2 ITGA5 ITGAX ITGB8 JAG2 KCND2 KCNJ14 KCNJ2 KCNMB4 LAMA4 LAMA5 LAMB1 LAMC1 LDHA LEF1 LIF LILRA6 LILRB3 LILRB4 LIPC LIPG LMNA LPAR4 LPCAT1 LRP1 LRRC4C LTBP1 MAML2 MAN1C1 MAP3K12 MAP3K8 MAP4K4 MAPK12 MARCO MICB MME MMP14 MMP2 MRC2 MSN MSR1 MSX1 MTHFD1L MYC MYH10 NANP NCF2 NEFH NGFR NKD2 NNMT NOD1 NOS2 NOTCH1 NOTCH3 NPL NR5A2 NRCAM NRP1 NRXN2 NT5E NTRK2 NTSR1 NUMBL OR51E1 OSM OSMR OXTR P2RX7 P2RY6 PABPC4L PDE3A PDE3B PDE4B PDGFB PDGFRB PFKFB3 PGF PGM2L1 PIK3AP1 PLAU PLCG1 PLOD1 POLR3G PON2 PRODH PROS1 PTGIR PTGIS PTH1R PTTG1 PYDC1 PYGL RAB31 RAMP2 RASGRF2 RFC3 ROBO1 RPS21 RUNX1 SDS SELE SELL SELP SEMA5A SEMA5B SEMA7A SERPINB9 SERPINE1 SERPING1 SFRP2 SFRP4 SH2B3 SHC3 SHC4 SIRPA SIRPB1 SLC11A1 SLC19A3 SLC1A3 SLC2A1 SLC2A5 SLC7A7 SLIT3 SNAI1 SOCS3 SOD2 SOX17 SPP1 SPRY1 ST3GAL2 ST3GAL4 STEAP1 STEAP2 STING1 SV2B TFPI TGFB2 TGFB3 TGM2 THBS1 THBS2 THBS4 THY1 TLR4 TNFRSF10C TNFRSF11B TNFRSF12A TNFRSF25 TNFRSF6B TNFSF11 TNFSF14 TNFSF4 TNFSF9 TREM2 TRPM6 TUBB3 TUBB6 TYROBP UCHL1 ULBP1 ULBP2 UPP1 VAV2 VCAM1 VCAN VEGFC VWF WASF1 WNT11 WNT3 WNT5A ZYX
Column: pone.0125013.s002.xlsx-UpGene2Path-QueryID; pone.0125013.s002.xlsx-UpGene2Path-QuerySymbol
Caption: pathways were activated in gastric cancer compared with noncancerous tissues based on our data (**S2 Table**)  GO analyses of differential genes(XLSX)  Click here for additional data file

Genes (361): ABCC10 ABCC5 ABCC8 ABLIM1 ACADL ACADSB ACAT1 ACER2 ACO2 ACP2 ACSM1 ACSM2B ACSM3 ACTA2 ADA ADH1A ADRB2 ADRB3 AHCYL1 AHCYL2 AKR1B10 AKR1C1 AKR1C2 AKR1C3 AKR1C4 ALDH1A1 ALDH3A1 ALDH6A1 ALDOB ALPI APOA5 AQP4 ARNT2 ATP1B1 ATP4A ATP4B ATP7A AUH B3GAT1 B3GNT6 BAIAP2 BAIAP3 BCAT2 BDH1 BHLHA15 BHMT BMP5 C5 CA14 CA2 CA6 CA8 CACNA1B CACNA2D2 CACNA2D3 CACNG5 CAMK2B CARNS1 CBR1 CBS CCKBR CCL16 CCL28 CD3E CD79A CDH2 CEL CELA2B CELA3A CHAD CHIA CHRM1 CHRM2 CHRM3 CHRM4 CHRNA7 CHRNE CKB CKM CKMT1B CLDN18 CLDN19 CLPS CNGA1 COL11A2 COL9A2 COQ5 CSH1 CTH CTSE CYB5R1 CYFIP2 CYP2C18 CYP2C19 CYP2D6 CYP2S1 CYP3A5 CYP3A7 CYP4X1 DBT DEGS2 DERL3 DGKD DHCR24 DPM2 DRD5 DUSP4 ECI2 EEF1A2 EGFR ELOVL6 ENPP6 ENTPD3 EPHB2 EPHB3 EPHB6 EPN3 EPOR ERBB4 ERO1B EZR F11 FBP2 FEV FGF14 FGF21 FGF4 FGG FMO5 FOLR1 FOXA2 FOXA3 FUT1 FXYD4 GABRB3 GABRG2 GAL3ST1 GALE GALNT6 GALNT7 GALNT9 GALT GATM GBGT1 GCNT1 GCNT2 GCNT4 GDF5 GGT1 GGT6 GGT7 GLUL GMPR GNAZ GNG7 GNMT GNRH2 GOT1 GPT GPT2 GRIA2 GRIA3 GRIA4 GRK1 GSTA3 GSTA4 GSTA5 GSTM2 GSTO2 HDAC4 HDC HEPH HGD HHIP HMGCS2 HMOX2 HOMER2 HPGD HPN HS6ST3 HTR1E HTR3E HYAL1 IFNL2 IL15RA IL20RA IQSEC3 ITPKA KCNE2 KCNJ12 KCNJ13 KCNJ15 KCNJ16 KCNK10 KCNMB2 KCNQ1 KCNQ2 KIT KLRC1 LDHD LEPR LIFR LIPF LPIN1 MAD1L1 MAGI3 MAOA MAP2K5 MC5R MECOM MKNK2 MT1B MT1E MT1F MT1G MT1H MT1M MT1X MTMR1 MYBPC3 MYCN MYH14 MYH2 NAPSA NCAM1 NECTIN3 NEDD4L NEFL NFATC2 NNT NPY NQO1 NR0B2 NR3C2 NRG4 NTN4 OR10G4 OR10G9 OR13A1 OR1J4 OR1K1 OR1S2 OR2A25 OR3A3 OR4D10 OR4D11 OR4N4 OR52K2 OR6K2 OR6M1 OR6N1 OR7A17 OXCT1 P2RX2 P2RY14 P2RY4 PABPC1L2B PAFAH2 PAX4 PCCA PDE1B PDGFD PER3 PEX7 PFKFB3 PGA3 PIGR PIK3C2G PINK1 PIPOX PLA2G1B PLA2G4F PLA2G6 PLD1 PNLIPRP2 PNPLA7 POLR3D POU2F3 PPARGC1A PPIH PPP2R3A PRKACB PRLR PSAPL1 PSMB11 PTGDS PTGER3 PTPRN2 PTPRZ1 PXMP2 RAB11FIP2 RAB27B RAB3D RDH12 REC8 RGN RHOBTB1 RORC RPP25 RPP30 RPRM RPS6KA6 SCIN SCTR SERPINA5 SFTPD SGK1 SH3BP2 SH3GL2 SHANK2 SLC10A1 SLC12A2 SLC18A2 SLC1A2 SLC25A4 SLC26A7 SLC26A9 SLC37A4 SLC38A5 SLC4A4 SLC7A8 SLC9A1 SLCO1A2 SMAD5 SMPD3 SST SSTR1 ST6GALNAC1 STEAP3 STX12 STX19 SUCLG2 SUFU SULT2A1 TAAR2 TAAR8 TAF5L TAS2R39 TBKBP1 TCOF1 TGFA TICAM1 TM7SF2 TMPRSS2 TNFRSF17 TP73 TRAF4 TRPV5 TRPV6 TST TXNDC5 UBE2J1 UGT2B11 UGT2B15 UNC13B UPP2 WIF1 WNT4 WNT6 XCR1 XYLT2
Column: pone.0125013.s002.xlsx-DownGene2Path-QueryID; pone.0125013.s002.xlsx-DownGene2Path-QuerySymbol
Caption: pathways were activated in gastric cancer compared with noncancerous tissues based on our data (**S2 Table**)  GO analyses of differential genes(XLSX)  Click here for additional data file

Genes (9): BGN IGFBP4 MELK MT1X PGC S100P SPARC SPP1 SST
Column: pone.0125013.s004.docx-0-Name
Caption: PCR 7500 System (Applied Biosystems). The primers of the 10 genes were showed in **S4 Table**  Primers and verification(DOCX)  Click here for additional data file

Genes (860): A2M ABCB1 ABCB4 ABCC2 ABCC9 ABHD11 ABL2 ABLIM2 ABLIM3 ABTB2 ACAN ADAM12 ADAM22 ADAM23 ADAM32 ADAMTS10 ADAMTS14 ADAMTS18 ADAMTS3 ADAMTS4 ADAMTS5 ADAMTS6 ADAMTS9 ADCY3 ADCY4 ADGRA2 ADGRF5 ADGRL4 ADH4 ADORA2B ADPRH ADRA2C AEBP1 AFAP1L2 AGMO AGPAT4 AGT AJUBA AKAP5 AKT3 ALDH1A3 ALPK3 AMIGO2 ANGPT2 ANGPTL2 ANGPTL4 ANLN ANOS1 ANP32E ANTXR1 ANXA1 ANXA13 ANXA8L1 ANXA9 APLNR APOC1 APOC2 APOE APOL4 APOLD1 AQP1 AQP7 ARAP3 ARHGAP11B ARHGAP22 ARHGAP23 ARHGAP31 ARHGAP4 ARHGEF40 ARL9 ARPC1B ASAP1 ASGR1 ASPN ASS1 ATAD5 ATP11A ATP1B3 ATP8B4 AVIL AVPR1A B4GALNT1 BAG2 BATF3 BCAT1 BCL2A1 BCL6 BCL6B BGN BHLHE22 BICC1 BICD1 BLID BMP8A BNC2 BST1 C1QTNF1 C1R C1S C2 C3 C5AR1 CACNA1D CACNA1E CACNB3 CALCRL CALD1 CAMK2N1 CAMP CARD14 CAV2 CBR3 CBX2 CBX8 CCDC8 CCDC80 CCL18 CCL2 CCL3 CCL3L3 CCND2 CCR1 CD14 CD200 CD248 CD276 CD300A CD300C CD34 CD93 CDC25B CDH11 CDH13 CDH17 CDH23 CDH3 CDH6 CDKN2A CDKN3 CDX1 CEACAM6 CENPF CENPL CENPP CENPW CERCAM CFI CHI3L1 CHID1 CHN1 CHRDL2 CHRNA5 CHST1 CHST6 CIB2 CILP CKAP2 CLCF1 CLDN1 CLDN11 CLDN2 CLDN3 CLDN4 CLEC11A CLEC1A CLEC7A CLIC5 CLSTN3 CMTM3 CNMD CNTNAP3 CNTNAP3B COCH COL10A1 COL12A1 COL14A1 COL15A1 COL18A1 COL1A1 COL1A2 COL27A1 COL3A1 COL4A1 COL4A2 COL5A1 COL5A2 COL5A3 COL6A1 COL6A2 COL6A3 COL8A1 COL8A2 COLGALT1 COPZ2 CP CPAP CPLX1 CPT1C CPVL CPXM1 CPXM2 CR1 CRABP2 CRLF1 CSGALNACT1 CSGALNACT2 CST6 CTHRC1 CTNNB1 CTPS1 CTSB CTSC CTSK CTSL CTSZ CXCL1 CXCL10 CXCL12 CXCL8 CYB5R2 CYP1B1 DACT1 DCLK1 DDAH1 DDAH2 DDIT4L DEFB124 DGKH DHH DIO2 DIO3 DISC1 DLC1 DLX5 DNAAF11 DNAH2 DNMT3B DOCK9 DOK5 DPYS DPYSL2 DPYSL3 DPYSL4 DRD2 DSCC1 DTX1 DUSP10 DUSP14 DYRK3 E2F3 EBF1 EBF2 EBF3 ECM1 ECM2 ECSCR EDA2R EDN3 EDNRA EGFL7 EGFLAM EGR2 EGR3 EHD3 ELK1 ELK3 ELMO1 ELOVL2 ELOVL5 EMCN EMILIN2 EMP1 ENC1 ENPEP EPB41L2 EPDR1 EPHB2 EPPK1 ERG ETS1 ETV4 EVA1A EVC2 EXTL1 F12 F2R F2RL2 FADS1 FAP FAS FBN1 FBXL2 FBXO32 FCGR3A FES FGD5 FGD6 FGF1 FIGNL1 FKBP10 FKBP7 FLRT2 FLVCR2 FMNL3 FMO1 FNDC1 FOXC1 FOXS1 FPR3 FSCN1 FSTL1 FSTL3 FZD2 GABRE GAP43 GAS2L3 GAS7 GDF11 GEM GFPT2 GGT5 GINS4 GJA1 GJA4 GJA5 GJB2 GLB1L GLI1 GLI2 GLIPR1 GLS GNB4 GNGT2 GPNMB GPR19 GPR37L1 GPR4 GPR84 GPRIN1 GPX7 GPX8 GRAP GRB14 GREM1 GRIN2D GSDME GUCY1A1 GUCY1A2 GUCY1B1 GZMH H1-1 H3C14 HAPLN3 HAS1 HCAR3 HDGFL3 HECW2 HEG1 HENMT1 HES4 HEY1 HEYL HGF HHEX HHIPL1 HIC1 HKDC1 HLA-DOA HLX HMCN1 HMOX1 HOMER1 HOMER3 HOXA3 HOXA9 HOXB2 HOXB3 HOXB4 HOXB5 HOXB9 HOXC9 HOXD1 HOXD3 HOXD8 HS3ST2 HSD11B1 HSPA12B HSPA6 HTR1F HTRA1 HTRA3 HYCC1 ICAM1 IFI16 IFIT2 IFITM1 IFITM2 IFITM3 IFNG IGF1 IGF2 IGF2BP3 IGFBP1 IGFBP3 IGFBP4 IGFBP7 IGSF6 IKBIP IL11 IL13RA2 IL17D IL18BP IL1RAP IL20RB IL2RA IL32 IL3RA IL4R IL6 INHBA INHBB IRAK2 ISLR ISYNA1 ITGA1 ITGA11 ITGA2 ITGA5 ITGAX ITGB8 ITGBL1 ITIH3 JAG2 KALRN KAZN KCNAB2 KCND2 KCNJ14 KCNJ2 KCNJ8 KCNMB4 KIF14 KIF1B KIF2C KIF3C KIF4A KIF7 KIRREL1 KLK6 KLK8 KRT17 LAMA4 LAMA5 LAMB1 LAMC1 LBH LCA5 LCTL LDHA LEF1 LGALS1 LHX6 LIF LILRB3 LILRB4 LINGO1 LIPC LIPG LMNA LOX LOXL2 LOXL3 LPAR4 LPCAT1 LRP1 LRP8 LRRC4C LTBP1 LTBP2 LUM LXN LZTS1 MALL MAML2 MAN1C1 MAP3K12 MAP3K8 MAP4K4 MAPK12 MARCO MARVELD1 MAST2 MATN3 MCAM MCM10 MCTP1 MDFI MDK MEGF6 MELTF MEOX1 MEOX2 MEST MEX3B MFAP2 MFGE8 MGP MICB MLXIPL MMD MME MMP11 MMP14 MMP2 MN1 MRC2 MSC MSLN MSN MSR1 MSX1 MTHFD1L MTSS2 MUC17 MUC3A MUCL1 MYC MYH10 MYO1B MYOF NANOS3 NANP NAV1 NCF2 NDC80 NEB NEFH NEK2 NFAM1 NGFR NID2 NINJ2 NKD2 NKX3-2 NMB NME8 NNMT NOD1 NOS2 NOTCH1 NOTCH3 NOX4 NPL NR5A2 NRCAM NRM NRP1 NRP2 NRXN2 NT5E NTM NTRK2 NTSR1 NUAK1 NUF2 NUMBL NXPH4 OLFM4 OLFML2B ONECUT2 OR51E1 OSM OSMR OSR2 OXR1 OXTR P2RX7 P2RY6 P3H1 PALMD PARPBP PCBP3 PCDH12 PCDH17 PCDHB10 PCDHB11 PCDHB14 PCDHB16 PCDHB2 PCDHB8 PCDHB9 PCOLCE PCSK5 PDE3A PDE3B PDE4B PDGFB PDGFRB PDGFRL PDLIM7 PDPN PEAR1 PFKFB3 PGF PGM2L1 PIEZO1 PKD2L1 PKDCC PLAU PLCG1 PLEK PLEKHA4 PLEKHG1 PLEKHG2 PLEKHG4 PLIN2 PLK2 PLOD1 PLPP4 PLPPR4 PLXDC1 PLXNA4 PLXND1 PMCH PMEPA1 PODN PODXL POLR3G PON2 PPFIA4 PROCR PRODH PROS1 PRRX1 PRRX2 PRSS35 PSRC1 PTGIR PTGIS PTH1R PTPN12 PTPRG PTPRO PTTG1 PXDN PYDC1 PYGL QPCT RAB31 RAB34 RAB42 RAMP2 RAPGEF5 RARRES1 RASAL2 RASGEF1A RASGRF2 RASL11A RCOR2 RECK RECQL4 RETN RFC3 RGS16 RHBDF1 RHEBL1 RHPN1 RIN3 RNASE2 RNF182 ROBO1 RPS21 RRAD RTKN2 RUBCNL RUNX1 S100A10 S100A2 S100A4 SACS SALL4 SAMD4A SATB2 SCARF2 SCRG1 SDS SELE SELL SELP SEMA5A SEMA5B SEMA7A SERPINB9 SERPINE1 SERPINF1 SERPING1 SERPINH1 SFRP2 SFRP4 SGO2 SH2B3 SH3PXD2A SH3PXD2B SHC3 SHC4 SHOX2 SIPA1L2 SIRPA SIRPB1 SKA3 SKAP2 SLC11A1 SLC16A3 SLC16A4 SLC19A3 SLC1A3 SLC20A1 SLC22A16 SLC22A4 SLC2A1 SLC2A3 SLC2A5 SLC2A9 SLC37A2 SLC39A10 SLC39A5 SLC7A7 SLCO3A1 SLIT3 SLN SNAI1 SNX10 SOCS3 SOD2 SORCS2 SOX17 SOX7 SP6 SPAG5 SPARC SPATA9 SPIN4 SPOCD1 SPOCK1 SPON2 SPP1 SPRY1 SPSB1 SPTBN1 SRPX2 ST3GAL2 ST3GAL4 STAR STARD13 STC2 STEAP1 STEAP2 STEAP4 STIL STING1 STRA6 STRIP2 SULF1 SULF2 SULT1C4 SV2B SYNDIG1 TBX15 TCF15 TCHH TENM4 TFAP2C TFEC TFPI TFPI2 TGFB2 TGFB3 TGFBI TGM2 THBS1 THBS2 THBS4 THY1 TIE1 TIMP1 TIMP2 TLR4 TM4SF1 TM6SF1 TMEM119 TMEM176B TMPRSS5 TMSB15A TNFAIP2 TNFAIP6 TNFRSF10C TNFRSF11B TNFRSF12A TNFRSF25 TNFRSF6B TNFSF11 TNFSF14 TNFSF4 TNFSF9 TOP2A TP53I11 TPBG TPX2 TREM2 TRIB3 TRIM10 TRIM15 TRIM29 TRIO TRO TRPM2 TRPM6 TRPS1 TRPV4 TTYH2 TTYH3 TUBB3 TUBB6 TWIST1 TWIST2 TYROBP UACA UCHL1 UCN2 ULBP1 ULBP2 UPP1 USP31 VASH1 VAV2 VAX2 VCAM1 VCAN VEGFC VENTX VGLL3 VMO1 VWA1 VWF WASF1 WNT11 WNT3 WNT5A WWTR1 XPR1 ZBTB46 ZNF286A ZNF423 ZNF462 ZNF469 ZNF519 ZNF521 ZNF703 ZNF83 ZYX
Column: pone.0125013.s001.xlsx-UpGene2GO-QueryID; pone.0125013.s001.xlsx-UpGene2GO-QuerySymbol
Caption: our microarray data, GO analyses indicated that 208 GO terms were enriched (P<0.01, FDR<0.01) (**S1 Table**)  Pathway analyses of differential genes(XLSX)  Click here for additional data file

Genes (765): A4GNT AADAC ABCC10 ABCC5 ABCC8 ABLIM1 ACADL ACADSB ACAN ACAT1 ACER2 ACO2 ACP2 ACSM1 ACSM2B ACSM3 ACSM6 ACTA2 ADA ADAM28 ADAMTS13 ADAMTS19 ADARB2 ADGRG2 ADGRG3 ADH1A ADHFE1 ADRB2 ADRB3 AHCYL1 AHCYL2 AIF1 AK9 AKR1B10 AKR1C1 AKR1C2 AKR1C3 AKR1C4 ALDH1A1 ALDH3A1 ALDH6A1 ALDOB ALPI AMN ANGPTL6 ANKDD1B ANO5 ANO7 APLP1 APOA5 APOBEC2 APOC4 APOH AQP10 AQP11 AQP4 ARFGEF3 ARFRP1 ARHGAP24 ARHGEF28 ARHGEF37 ARL14 ARNT2 ASF1B ASPHD2 ASXL3 ATG9B ATP11C ATP1B1 ATP4A ATP4B ATP7A ATP8A1 ATP8B1 AUH AZGP1 B3GAT1 B3GNT6 BAIAP2 BAIAP3 BARX2 BCAT2 BCL2L11 BCL2L15 BDH1 BEX2 BFSP2 BHLHA15 BHMT BMP5 BRD4 BSPRY BTN1A1 C5 C5orf63 CA2 CA6 CA8 CACFD1 CACNA1B CACNA2D2 CACNA2D3 CACNG5 CADM2 CAMK2B CAMSAP1 CAPN13 CARNS1 CASZ1 CATSPERZ CBR1 CBS CBX7 CCKBR CCL16 CCL28 CD3E CD79A CDC42EP1 CDC50B CDH2 CDHR3 CEL CELA2B CELA3A CELF4 CGGBP1 CHAC1 CHAD CHD5 CHGA CHIA CHRFAM7A CHRM1 CHRM2 CHRM3 CHRM4 CHRNA7 CHRNE CHST5 CIMAP1A CKB CKM CKMT1B CLDN18 CLDN19 CLIC6 CLPS CLTRN CMTM4 CNFN CNGA1 CNTN3 CNTNAP3 COL11A2 COL27A1 COL6A5 COL9A2 COQ5 CRPPA CSH1 CTH CTNND2 CTRC CTSE CUX1 CUX2 CXCL17 CYB5A CYB5R1 CYFIP2 CYP2C18 CYP2C19 CYP2D6 CYP2S1 CYP3A5 CYP3A7 CYP4B1 D2HGDH DAZL DBT DCDC2 DDX60 DEFB4B DEGS2 DEPTOR DERL3 DGKD DHCR24 DIRAS1 DLG2 DMRTA1 DMRTC1 DNAJB13 DNAJC22 DNER DOK7 DOP1A DPM2 DPP10 DPRX DRD5 DRGX DUOX1 DUOX2 DUOXA1 DUOXA2 DUSP19 DUSP4 DYRK1B ECE2 ECI2 ECT2L EDN2 EEF1A2 EFCAB6 EGFR ELAPOR1 ELL2 ELOVL6 ENPP5 ENPP6 ENTPD3 ENTREP1 EPHB2 EPHB3 EPHB6 EPOR ERBB4 ERO1B ESRP2 ESRRG ETNPPL EYA2 EYS EZR F11 FA2H FAM151A FAM3B FBP2 FERD3L FEV FGD4 FGF14 FGF21 FGF4 FGG FKBP1B FLRT3 FMO5 FOLR1 FOXA2 FOXA3 FOXO6 FOXQ1 FREM2 FUT1 FXYD4 GABRB3 GABRG2 GAL3ST1 GALE GALNT6 GALNT7 GALNT9 GALT GAS2 GATA4 GATA5 GATA6 GATM GBGT1 GCKR GCNT1 GCNT2 GCNT4 GDF5 GDPD1 GFRA4 GGT1 GGT6 GGT7 GGTLC1 GHRL GJD3 GKN1 GLUL GMPR GNAZ GNG7 GNMT GNRH2 GOT1 GPER1 GPR155 GPR39 GPRC5B GPRC5C GPT GPT2 GRIA2 GRIA3 GRIA4 GRK1 GSTA3 GSTA4 GSTA5 GSTM2 GSTO2 HABP2 HAPLN1 HAPLN4 HAS3 HBG1 HBM HDAC4 HDC HEPACAM HEPH HGD HHIP HIP1R HIPK2 HM13 HMGCS2 HMOX2 HOMER2 HPGD HPN HRG HS3ST4 HTR1E HTR3E HYAL1 IFNL2 IGFALS IGFBP2 IGSF9 IL15RA IL33R IMPG2 INA INSIG1 IP6K3 IQSEC3 IRX2 IRX3 IRX5 ITIH6 ITPKA JCHAIN KALRN KATNB1 KCNC3 KCNE2 KCNG4 KCNJ12 KCNJ13 KCNJ15 KCNJ16 KCNK10 KCNMB2 KCNQ1 KCNQ2 KCTD8 KDM2B KDM8 KIF16B KIF17 KIF1A KIRREL2 KIT KLF4 KLK11 KLRC1 KRT20 KRT9 LEPR LGALS9 LGI1 LGI3 LHFPL5 LIFR LIPF LIPM LIPN LMF1 LMX1B LPIN1 LTF LYG2 MAD1L1 MAFG MAGI3 MAL MAOA MAP1S MAP2K5 MARK4 MC5R MCOLN3 MECOM MED24 MIEF1 MKNK2 MLPH MMEL1 MPC1 MPPED1 MRAP2 MRPS18C MSMB MST1 MT1B MT1E MT1F MT1G MT1H MT1M MT1X MUC5AC MUC6 MYBPC3 MYCL MYCN MYH14 MYH2 MYOC MYRF MYRIP MZB1 NALCN NAPSA NCAM1 NCKAP5 NDOR1 NECTIN3 NEDD4L NEFL NELFB NES NEXMIF NFATC2 NHLH2 NIM1K NIP7 NIPAL1 NKX6-2 NLRP14 NME9 NNT NPAS1 NPAS3 NPB NPHS1 NPTXR NPW NPY NQO1 NR0B2 NR2E3 NR3C2 NRTN NSG1 NSG2 NTN4 NYX OASL OOEP OPN1MW OPN4 OR10G4 OR10G9 OR13A1 OR1J4 OR1K1 OR1S2 OR2A25 OR3A3 OR4D10 OR4D11 OR4N4 OR52K2 OR6K2 OR6M1 OR6N1 OR7A17 OSBPL7 OXCT1 P2RX2 P2RY14 P2RY4 PACSIN1 PAFAH2 PALM3 PAQR5 PAQR7 PAX4 PBXIP1 PCCA PCDH9 PCP2 PCSK2 PDCD4 PDE1B PDGFD PDIA2 PEPD PER3 PEX7 PFKFB3 PGA3 PGC PIK3C2G PINK1 PIPOX PKIB PLA2G1B PLA2G4F PLA2G6 PLAAT2 PLCXD1 PLCXD3 PLD1 PLEKHM3 PLLP PM20D1 PNLIPRP2 PNPLA7 POLR3D POPDC3 POU2F3 PPARGC1A PPFIBP2 PPIH PPP1R1C PPP1R36 PPP2R3A PRDM16 PRKACB PRLR PRSS33 PRTN3 PSAPL1 PSMB11 PSORS1C2 PSPN PTGDR2 PTGDS PTGER3 PTGR1 PTK7 PTPRN2 PTPRZ1 RAB11FIP2 RAB17 RAB26 RAB27A RAB27B RAB3D RAD21L1 RANBP3L RAP1GAP RAP1GAP2 RAPH1 RAPSN RASAL1 RASEF RASSF10 RASSF2 RASSF6 RBFOX1 RBM4 RDH12 REC8 REG1A REG3A REPS2 RETREG1 RGL3 RGN RHBDL2 RHOBTB1 RHOV RIMBP2 RIMS3 RIMS4 RNASE4 RORC RPP25 RPP30 RPRM RPS6KA6 RSPH14 S100P SAMHD1 SBSPON SCGB2A1 SCGN SCIN SCTR SDR42E1 SEBOX SELENBP1 SERPINA4 SERPINA5 SERPINB7 SFTPA2 SFTPD SFXN5 SGF29 SGK1 SGK2 SH3BP2 SH3GL2 SHANK2 SIGLEC11 SIGLEC14 SIRT4 SLC10A1 SLC12A2 SLC13A3 SLC14A1 SLC14A2 SLC16A7 SLC17A3 SLC18A2 SLC1A2 SLC22A13 SLC22A23 SLC25A4 SLC25A47 SLC26A4 SLC26A7 SLC26A9 SLC28A2 SLC2A11 SLC2A12 SLC35A3 SLC35F3 SLC37A2 SLC37A4 SLC38A5 SLC41A2 SLC44A2 SLC4A4 SLC5A2 SLC5A5 SLC60A1 SLC6A2 SLC7A8 SLC9A1 SLC9A2 SLC9A7 SLCO1A2 SMAD5 SMIM11 SMOC1 SMPD3 SMPDL3B SNAI3 SORBS2 SORCS3 SOSTDC1 SOX2 SOX30 SPDEF SPDL1 SPINK2 SPMIP6 SPOCK2 SPRR2A SPRR2D SPRR2G SPTSSB SRRM4 SST SSTR1 ST6GALNAC1 STEAP3 STX12 STX19 SUCLG2 SUFU SULT1B1 SULT1C2 SULT2A1 SYNE1 SYNE4 SYNGR1 SYNRG SYT4 SYTL1 SYTL2 TAAR2 TAAR8 TAC4 TAF5L TAS2R39 TBKBP1 TBX10 TCOF1 TFCP2L1 TFF1 TGFA THRAP3 THSD4 TICAM1 TM6SF2 TM7SF2 TMED6 TMEM116 TMEM161B TMEM38A TMEM97 TMPRSS2 TMPRSS7 TMT1A TNFRSF17 TOM1L1 TOX2 TOX3 TP73 TPD52L1 TPTE TRAF4 TRIM27 TRIM36 TRNP1 TRPM3 TRPV5 TRPV6 TSNARE1 TSPO2 TSSK4 TST TTR TXNDC5 UGT2B11 UGT2B15 UNC13B UPP2 VGLL4 VILL WASHC2C WIF1 WIPF3 WNK4 WNT4 WNT6 XCR1 XK XYLT2 ZAR1 ZDHHC2 ZFYVE27 ZMIZ1 ZNF157 ZNF467 ZNF562 ZNF57 ZNF792 ZP1 ZSCAN22
Column: pone.0125013.s001.xlsx-DownGene2GO-QueryID; pone.0125013.s001.xlsx-DownGene2GO-QuerySymbol
Caption: our microarray data, GO analyses indicated that 208 GO terms were enriched (P<0.01, FDR<0.01) (**S1 Table**)  Pathway analyses of differential genes(XLSX)  Click here for additional data file

Paper: PMC4415781
